Paper: PMC9747617
Gene lists read by software from the paper's tables and supplementary files (Rummagene). Names were converted to human gene symbols, whatever the organism studied; row order is not kept.

Column: 41590_2022_1354_MOESM3_ESM.xlsx-Supplementary_Table_1-Gene_IDs
Caption: Supplementary Tables 1–5
Genes (7): ACAT1, ACAA2, ACADL, ACOX1, ACOX3, CPT1A, ACADS
